Paper: PMC11533675
Source: Rummagene, which extracts columns of genes from supplementary tables. Genes are given as human symbols even where the study used another organism, and not in the table's order.

Column: 13045_2024_1622_MOESM1_ESM.docx-5-Gene
Genes (6): MT-ATP6 MT-ND2 MT-ND4 MT-ND5 NR4A2 TNFSF10

Column: 13045_2024_1622_MOESM1_ESM.docx-9-Gene
Genes (6): MT-ATP6 MT-ATP8 MT-ND4 MT-ND5 MT-ND6 NR4A2
